Paper: PMC9790935
Gene lists read by software from the paper's tables and supplementary files (Rummagene). Names were converted to human gene symbols, whatever the organism studied; row order is not kept.

Column: DataSheet1.xlsx-eQTL_annotation-Unnamed_7
Caption: Click here for additional data file
Genes (71): ACAT2, AGER, AGPAT1, AHNAK, AKAP17A, ALPL, ANAPC15, ATP2A3, BPI, CAMKK1, CLIC1, CSF2RA, CYBA, DPM2, E2F4, EEIG1, EMC6, EZR, FBXL8, FGD6, GMPR2, GPR149, GPSM3, HSCB, HSF4, IL18BP, ITGAE, KIAA1755, KLF13, LAMTOR1, LRRC51, LRSAM1, LTA, MATK, NAIF1, NCBP3, NCR3, NEB, NOL3, NUMA1, P2RX1, P2RX5, PGAP2, PHOX2A, PKN3, PTGES2, PTPN1, RHOG, RNF121, RPS9, RRM1, SERPINB12, SERPINB13, SERPINB5, SHPK, SIGLEC10, SKP2, SLBP, SLC25A25, SLC9B1, SMUG1, ST6GALNAC4, ST6GALNAC6, STIM1, SYNE4, SYT11, TAX1BP3, TRPV1, WDR17, ZNF414, ZZEF1

Column: DataSheet1.xlsx-Pathogen-specific_DEG-Unnamed_3
Caption: Click here for additional data file
Genes (5): CD163, CFB, MMP9, RAB20, S100A8

Column: DataSheet1.xlsx-Pathogen-specific_DEG-Unnamed_4
Caption: Click here for additional data file
Genes (6): CD163, CFB, MGAM, S100A9, SHROOM4, TGM3

Column: DataSheet1.xlsx-Pathogen-specific_DEG-Unnamed_5
Caption: Click here for additional data file
Genes (6): CD163, KREMEN1, PGLYRP1, S100A8, SOD2, TGM3

Column: DataSheet1.xlsx-Pathogen-specific_DEG-Unnamed_6
Caption: Click here for additional data file
Genes (5): ALPL, CD163, CHI3L1, MMP9, S100A9

Column: DataSheet1.xlsx-Pathogen-specific_DEG-Unnamed_7
Caption: Click here for additional data file
Genes (5): HTRA1, NOL3, S100A12, S100A9, SOD2

Column: DataSheet1.xlsx-Pathogen-specific_DEG-Unnamed_8
Caption: Click here for additional data file
Genes (5): ALPL, DYSF, NOL3, PGLYRP1, TNFAIP6

Column: DataSheet1.xlsx-Pathogen-specific_DEG-Unnamed_14
Caption: Click here for additional data file
Genes (5): ABCA6, CHI3L1, GPC3, GPR84, S100A12

Column: DataSheet1.xlsx-Pathogen-specific_DEG-Unnamed_15
Caption: Click here for additional data file
Genes (5): HP, HTRA1, IL1R2, MAPK13, UPP1

Column: DataSheet1.xlsx-Pathogen-specific_DEG-Unnamed_17
Caption: Click here for additional data file
Genes (5): H1-2, OLFM4, S100A12, TNFAIP6, WIPI1

Column: DataSheet1.xlsx-Pathogen-specific_DEG-Unnamed_18
Caption: Click here for additional data file
Genes (5): BST1, PTPN5, RAB3D, RETN, TGM3

Column: DataSheet1.xlsx-Pathogen-specific_DEG-Unnamed_19
Caption: Click here for additional data file
Genes (5): ABCA6, HP, LTF, MMP9, TGM3

Column: DataSheet1.xlsx-Pathogen-specific_DEG-Unnamed_20
Caption: Click here for additional data file
Genes (5): IL12B, MAPK13, MMP9, PGLYRP1, WIPI1
